Paper: PMC7693645
Source: Rummagene, which extracts columns of genes from supplementary tables. Genes are given as human symbols even where the study used another organism, and not in the table's order.

Column: fmolb-07-559804.nxml--Gene_locus_inheritance
Genes (25): NAGA ARSA NAGLU PSAP GBA1 AGA ASAH1 GALNS HGSNAT IDUA SGSH LIPA GALC GNS GNPTAB GLB1 GAA GUSB IDS ARSB NEU1 FUCA1 SMPD1 GLA CTSA
